Source: Rummagene, which extracts columns of genes from supplementary tables. Genes are given as human symbols even where the study used another organism, and not in the table's order.

Genes (69): IKZF3 REL RIGI DENND1B ZFYVE16 GJB2 TRAF3IP2 IL13 C1orf141 RUNX3 LNPEP CAMK2G AIM2 FBXL19 NFKB1 IRF2 MGAT5 TYK2 ITPRID1 LRRC7 ETS1 MTHFR CASR TNFAIP3 UBE2L3 TSC1 GPR160 IL23R ZNF816 RNF114 PTTG1 TP63 MAN1C1 CSMD1 CARD14 IL12B NFKBIA SON IFIH1 IL33R AGO2 TAGAP KLF4 IFNLR1 ZNF683 ZMIZ1 ECE1 DLGAP4 ZC3H12C CYP2S1 ERAP1 ANXA6 NFKBIZ RUNX1 CARD6 PLCL2 NOS2 ZNF143 RPS26 SDC4 IFNGR2 ELMO1 B3GNT2 SYNE2 COG6 SERPINB8 TMC6 TNIP1 CLMN
Column: pbz011.nxml--Gene_loci
Caption: Science in 2005.45 The first GWAS for psoriasis was published in 2007,46 which confirmed IL**1**  Summary of susceptibility genes for psoriasisLCE clusterAIM2LRRC7DENND1BMTHFRSLC45A1, TNFRSF9MAN1C1RUNX3IL28RAZNF683ECE1IL23RC1orf141IFIH1IL1RL1MGAT5RELB3GNT2CASRGPR160PLCL2NFKBIZTP63NFKB1IRF2CARD6PTTG1IL12BTNIP1IL13ANXA6ZFYVE16ERAP1LNPEPEXOC2, IRF4TAGAPTNFAIP3TRAF3IP2HLA regionHCP5ELMO1CCDC129EIF2C2CSMD1TSC1KLF4DDX58CAMK2GZMIZ1ETS1ZC3H12CRPS6KA4, PRDX5ChineseZNF143CD27-LAG3STAT2, IL23ARPS26COG6GJB2LOC144817NFKBIASYNE2CLMNPRM3, SOCS1FBXL19CARD14PTRF, STAT3, STAT5A/BNOS2NRCCL4LIKZF3TMC6SERPINB8POL1, STARD6, MBD2ZNF816AILF3,CARM1CYP2S1TYK2DLGAP4ZNF313SDC4IFNGR2SONRUNX1UBE2L3

Paper: PMC9026189
